Paper: PMC9617942
Source: Rummagene, which extracts columns of genes from supplementary tables. Genes are given as human symbols even where the study used another organism, and not in the table's order.

Column: 41598_2022_22279_MOESM1_ESM.docx-1-Cytokine; 41598_2022_22279_MOESM1_ESM.docx-2-Cytokine
Caption: FOXP3, interleukin-2 (IL-2), interleukin-4 (IL-4). The complete antibody list is provided in Supplementary Table **S1**  Supplementary Information
Genes (6): IL6, IL2, IL5, IL1B, IL4, IL10
